Gene lists read by software from the paper's tables and supplementary files (Rummagene). Names were converted to human gene symbols, whatever the organism studied; row order is not kept.

Genes (40): MACF1, STAC2, COL4A6, SLC27A4, ZNF736, AXL, CYP2C18, MAGEE1, EXD2, ATP6V1G3, PRH2, SCGB2A1, ZBTB49, ACTR3B, OMG, FAM220A, ZNF517, HS6ST2, POLR3E, BSND, SACK1G, ABCA12, SLC35F3, EPM2A, ASCL3, STAP1, WLS, CHST15, CDAN1, ANK2, KRT6A, CD109, SIRT2, P2RY11, RERGL, CLCNKA, LYPD3, PLCG2, SCN9A, FOXI1
Column: 41392_2023_1511_MOESM2_ESM.xlsx-E6b_Regulatory_unit_top_genes-Unnamed_558
Caption: to various clusters using well-established sets of marker genes (Fig. 3c and Supplementary Data **1**)  Supplementary Data 1

Genes (46): SP110, FAM149B1, IFIT5, RIGI, PARP9, MX2, IFI44, STAT2, SAMD9L, IKZF4, STAT1, CRYM, APOL6, PSMB9, S100B, BTN3A2, DIPK1A, IFI44L, MT1M, EPSTI1, ZNF365, IFIT2, IFIT1, TRIM22, DPYD, FBP1, OAS2, MOSPD2, ISG15, CTNNB1, IFIT3, GBP4, TIPE3, CDC50A, NAIP, ZNF765, PARP14, KDM5D, XAF1, LOXL3, CMPK2, EIF4ENIF1, DCP2, BST2, LRRC17, IFI27
Column: 41392_2023_1511_MOESM2_ESM.xlsx-E6b_Regulatory_unit_top_genes-Unnamed_559
Caption: to various clusters using well-established sets of marker genes (Fig. 3c and Supplementary Data **1**)  Supplementary Data 1

Genes (43): STAP1, TAF9B, ABCA2, RASD1, ADCY5, MFSD6L, DGKD, AKR7A3, KCNK15, CYP3A4, AMACR, HORMAD1, TNFSF15, NCKAP5, CLCNKA, PTGER3, ACTR3C, PDE1C, CDK15, CACNA1H, NECAB1, MAP4K2, NEURL1, BNC2, VEPH1, HDAC4, NPW, SYT13, IGFBP6, FAM24B, STAC2, FAM241A, ST6GAL2, ANK2, FAM229A, ADM, BAG2, PPARGC1A, BRMS1L, HOMER1, SNRNP48, ATP6V0D2, FOXI1
Column: 41392_2023_1511_MOESM2_ESM.xlsx-E6b_Regulatory_unit_top_genes-Unnamed_560
Caption: to various clusters using well-established sets of marker genes (Fig. 3c and Supplementary Data **1**)  Supplementary Data 1

Genes (37): APOM, CHRAC1, RPUSD2, PON2, HDAC9, PPP1R3D, TADA2A, ARHGEF26, LNX2, PXDN, ZNF529, HECTD2, ANKRD23, GKAP1, PIK3CG, CXCL14, VGLL1, PTGDR, ZNF823, DDIT4L, VDR, UQCC6, RGCC, RPTOR, MAP2K5, PCGF6, LAMC1, CTU2, B3GNT9, TNFRSF14, ZNF345, ZNF391, CRABP2, ROR2, PET117, FHL3, NDST2
Column: 41392_2023_1511_MOESM2_ESM.xlsx-E6b_Regulatory_unit_top_genes-Unnamed_561
Caption: to various clusters using well-established sets of marker genes (Fig. 3c and Supplementary Data **1**)  Supplementary Data 1

Genes (32): CNIH2, PCSK4, TRIM62, TUB, VAT1, TMEM170B, ADORA3, LRRC4, WDR97, ACKR3, NEK5, CHST11, CLSTN2, SELENOO, CORO2B, NOD2, IL7, ATG4C, FAM50B, ZNF177, TNNT3, APBA2, CHN2, BLOC1S3, NUPR1, TMPRSS7, CLEC4A, ADH6, GORASP1, NEK9, PDE6B, NLRP12
Column: 41392_2023_1511_MOESM2_ESM.xlsx-E6b_Regulatory_unit_top_genes-Unnamed_562
Caption: to various clusters using well-established sets of marker genes (Fig. 3c and Supplementary Data **1**)  Supplementary Data 1

Genes (47): DUSP6, CD1C, RTKN, HHIP, GNG7, CGREF1, IGLL1, MS4A6A, YWHAH, C1orf54, PDE7B, SERPINE2, PEBP4, EDNRB, ETV5, FDCSP, CSF1R, CLDN10, CACNA2D3, BIN1, NKX3-1, SP5, SFTPA1, RGS10, MUC5B, SFTPD, DDIT4L, MAMDC2, CD1E, MMP9, HTN1, TESC, TRIM36, ETV1, GAL3ST4, PRR4, PLD4, SLC12A2, CLDN22, LRRK2, DYNC1I1, SFTA2, CA6, CADM1, RGS5, CAMK1, RASSF4
Column: 41392_2023_1511_MOESM2_ESM.xlsx-E6b_Regulatory_unit_top_genes-Unnamed_563
Caption: to various clusters using well-established sets of marker genes (Fig. 3c and Supplementary Data **1**)  Supplementary Data 1

Genes (47): GCLM, HYAL1, CLSTN3, MBOAT7, TIMP3, AKR1B10, TMEM100, PYHIN1, APBB2, LPAR6, CATSPERB, PRKCH, GPER1, TMCC3, PMAIP1, SOX6, HOXA7, CD93, CCNYL1, CD3D, ETS1, NUAK1, ITGA1, JAG2, TCEAL9, CUBN, KANK3, ENPP2, GOLIM4, TM4SF18, LEF1, CD200, PTPRB, SHE, FAM110D, GATA6, ITGA6, IRS1, CALCRL, PTPRM, LAMA3, TRAT1, CXCL12, UTP14A, MSX1, ZAP70, TFPI
Column: 41392_2023_1511_MOESM2_ESM.xlsx-E6b_Regulatory_unit_top_genes-Unnamed_564
Caption: to various clusters using well-established sets of marker genes (Fig. 3c and Supplementary Data **1**)  Supplementary Data 1

Genes (47): CCDC50, ATF5, PTCRA, RHOF, RGS13, PRKCB, IRAG2, PTPRCAP, SELL, BMX, TLR10, STARD4, PLCG2, CBFA2T3, SLC7A5, POU2F2, GPR84, IRF7, CD79B, NOPCHAP1, SH2D6, IRF8, NPB, P2RY6, TNFRSF13B, DACH1, NCF1, LAMP5, MS4A1, ADAM19, PNOC, IL27RA, CREM, PTPN1, RFX5, ANXA4, MTHFD2, LILRA4, ZNF414, SULF2, AMY2B, HCK, INPP4A, BANK1, SPIB, MEF2C, CSF2RB
Column: 41392_2023_1511_MOESM2_ESM.xlsx-E6b_Regulatory_unit_top_genes-Unnamed_565
Caption: to various clusters using well-established sets of marker genes (Fig. 3c and Supplementary Data **1**)  Supplementary Data 1

Genes (35): CDH13, WWC2, USP9Y, CCBE1, EXD3, NAGS, ZNF300, CACNB4, EXOSC6, GTF2H2, EYS, SMUG1, ZNF227, TMEM161A, CHAF1A, UBIAD1, RHBDL1, IRAG1, GATA3, LMO3, SAMD13, H2AC21, CCDC85A, FER1L6, BCL2L15, ACTR3B, GPC3, SAAL1, RGMA, CCNE2, H3C13, INPP5A, UMAD1, GHR, FMO3
Column: 41392_2023_1511_MOESM2_ESM.xlsx-E6b_Regulatory_unit_top_genes-Unnamed_566
Caption: to various clusters using well-established sets of marker genes (Fig. 3c and Supplementary Data **1**)  Supplementary Data 1

Genes (43): MON1A, SLC35D1, PAQR7, ZNF510, SCN9A, IL15RA, GMEB1, FPR2, ZNF672, RASSF2, NCDN, CCNE1, H2AC7, PCGF1, FATE1, PLXNA3, PIGF, NLN, GABRB2, ELP3, TSHZ3, GIPC3, DDX11, FST, LMBR1L, C2CD4D, LRCH1, SMAD3, KRT16, ZFYVE19, PCNX1, APBA2, FAM120B, FXYD2, GMNN, BSND, P3H1, ZSCAN32, ZNF624, GBP2, MFHAS1, PALB2, KLHDC7B
Column: 41392_2023_1511_MOESM2_ESM.xlsx-E6b_Regulatory_unit_top_genes-Unnamed_567
Caption: to various clusters using well-established sets of marker genes (Fig. 3c and Supplementary Data **1**)  Supplementary Data 1

Genes (46): CWF19L2, XPC, TCEA1, CXCR4, CDCA4, TRIM47, TRIB3, PHGDH, ACSL3, CASP5, PIWIL4, TSPAN4, LILRA2, ZNF708, RIMS1, CBS, MB21D2, AGTRAP, NUCLEOLIN, SLC29A3, TMEM51, GSDME, RALB, SRD5A1, LPAR5, DTNBP1, PRUNE2, CLDN23, LARS1, CLCA2, PMP22, CELF2, FGR, CD99, ARL6IP6, ADRB2, CD300C, RCC1L, TMEM97, SLC27A1, SLC29A1, HMGCL, RBMS3, COL8A2, RNPEP, ARID3A
Column: 41392_2023_1511_MOESM2_ESM.xlsx-E6b_Regulatory_unit_top_genes-Unnamed_568
Caption: to various clusters using well-established sets of marker genes (Fig. 3c and Supplementary Data **1**)  Supplementary Data 1

Genes (40): MTURN, TTLL4, CA5B, CGREF1, AKAP3, NHERF2, DPP4, TMEM238, PAQR8, GOLM1, BMPR1B, PRIMPOL, MORN4, BPIFB2, SRARP, COL14A1, ANK1, NXPE2, NUPR2, ATXN7L1, GALNT6, MUC5B, MTA1, GSTA3, NPDC1, ZNF439, ARHGEF38, ATP8A1, CLUL1, KCNA5, PRDM15, FAM177B, RBPJ, KYAT1, NKX3-1, TTPA, TTC34, BAALC, PDE4D, GPR155
Column: 41392_2023_1511_MOESM2_ESM.xlsx-E6b_Regulatory_unit_top_genes-Unnamed_569
Caption: to various clusters using well-established sets of marker genes (Fig. 3c and Supplementary Data **1**)  Supplementary Data 1

Genes (27): TCTA, ACTR3B, BANK1, CLSTN2, CFAP91, ABAT, TMEM121, NEK3, PACRG, CSTPP1, LRCOL1, ADAM8, ZNF233, SUGP1, TEX261, FABP6, DNAJC6, C6orf52, CHCHD6, AP3M2, ENHO, ZNF22, PECR, TTC7B, CCDC136, DSCAML1, RIBC1
Column: 41392_2023_1511_MOESM2_ESM.xlsx-E6b_Regulatory_unit_top_genes-Unnamed_570
Caption: to various clusters using well-established sets of marker genes (Fig. 3c and Supplementary Data **1**)  Supplementary Data 1

Genes (42): ENTPD2, AXDND1, ARHGAP23, STIP1, ZNF775, TLCD5, ZER1, HESX1, LPCAT1, AP4B1, C10orf88, SELL, ZNF558, CREBZF, ATAT1, CDH12, PHLPP2, ACE2, BUB1, KLHL9, RAB11FIP3, ACTR3B, TMEM86B, ZNF275, ELP1, AMT, MARS2, MYBBP1A, B3GNT9, CCBE1, FBXL6, HOMER1, LSAMP, CCDC149, STC1, SERTAD4, BTAF1, LRP12, ZNF709, RCHY1, MPPED2, FAAP24
Column: 41392_2023_1511_MOESM2_ESM.xlsx-E6b_Regulatory_unit_top_genes-Unnamed_571
Caption: to various clusters using well-established sets of marker genes (Fig. 3c and Supplementary Data **1**)  Supplementary Data 1

Genes (47): HMGB2, NCAPD2, CENPA, SGO1, GTSE1, NUF2, DDIAS, SAPCD2, ARHGAP11A, DNM1, SPC24, CDKN3, STMN1, DEPDC1B, HMMR, KIF23, PLCXD2, GPSM2, PHF19, BIRC5, H2AZ1, KIF2C, KIF14, CENPN, PRC1, PTTG1, TPX2, NUSAP1, KIF20B, PLK1, PIF1, CENPW, HJURP, RACGAP1, KPNA2, CEP55, NCAPG, SUV39H1, CCNA2, UBE2C, H2AC16, BUB1B, KIF4A, CDCA3, H2BC9, CENPF, HMGB1
Column: 41392_2023_1511_MOESM2_ESM.xlsx-E6b_Regulatory_unit_top_genes-Unnamed_572
Caption: to various clusters using well-established sets of marker genes (Fig. 3c and Supplementary Data **1**)  Supplementary Data 1

Genes (45): PNRC2, ZBTB33, SNIP1, IQSEC3, CHST1, KNSTRN, GPR65, ASAP1, ZNF449, LYPD1, CHDH, CALHM2, TNIP3, TUBE1, BAK1, SH2B2, ARL2, TAF12, LIN52, ZNF670, EIF1AD, HSD3B7, TIPRL, CCL3, LDLRAD3, ARHGEF2, PLEK, POLD1, PNP, FMNL3, COPS7B, COPS8, CD63, MTR, KLF8, RBM48, WDR41, ZNF684, FCMR, RASGRP4, ZFYVE19, SCLY, NBN, TGM1, FDX1
Column: 41392_2023_1511_MOESM2_ESM.xlsx-E6b_Regulatory_unit_top_genes-Unnamed_573
Caption: to various clusters using well-established sets of marker genes (Fig. 3c and Supplementary Data **1**)  Supplementary Data 1

Genes (44): IFIT3, PLA2G4C, DIRAS1, MYOM2, DNAJC5B, TARS3, CHI3L1, RPP25, PLD3, IFI44, ATG4A, RMC1, MX1, CHAC2, SLAMF6, CMPK2, CAPN11, FNDC10, CSF3R, MX2, GRN, OAS1, FAM228A, TREM2, WBP2, IL27RA, IFI6, DHX58, ISG15, NAGA, TMEM70, SPN, NEU1, CHIT1, TRAF1, IFIT1, HERC5, BST1, ADGRD1, ZNF836, GMPR, ZNF804A, GPX3, PRELID2
Column: 41392_2023_1511_MOESM2_ESM.xlsx-E6b_Regulatory_unit_top_genes-Unnamed_574
Caption: to various clusters using well-established sets of marker genes (Fig. 3c and Supplementary Data **1**)  Supplementary Data 1

Genes (46): EPM2AIP1, TFCP2L1, FMO4, PAX7, FOXG1, EYA4, USP37, TSHZ2, MEIS2, PIK3R1, ANK3, NFIC, TEF, IKZF4, CSRP2, CA12, SLC23A2, CCBE1, MMP23B, ENC1, NFIA, MPV17L, HLF, STAT1, MEIS1, EPAS1, TMEM123, LNX2, PTPRG, ZFHX4, TCFL5, ARRDC3, NFIX, GASK1B, TNRC6B, FKBP5, MRTFB, NFIB, VPS54, PBX1, ZFP36L1, MSANTD4, SULT1E1, BMERB1, ZNF703, FERMT2
Column: 41392_2023_1511_MOESM2_ESM.xlsx-E6b_Regulatory_unit_top_genes-Unnamed_575
Caption: to various clusters using well-established sets of marker genes (Fig. 3c and Supplementary Data **1**)  Supplementary Data 1

Genes (42): PSTPIP1, CD3D, IL26, RTN1, CD3E, BCL11B, CD3G, CRISPLD2, CLEC5A, SLC4A10, MSC, NCR3, TCN2, RBP5, SHC1, FSD1, CD160, CXCR6, PTPRCAP, ERICH6B, GZMA, CD8A, SOCS2, TMIGD2, LMO2, TRAT1, FASLG, CD40, IFNG, JUNB, CD2, ADM5, CD8B, BRF2, GGT5, IGFBP7, FKBP1C, PPP1R18, KLRB1, CCR6, TGFB1I1, KLRC2
Column: 41392_2023_1511_MOESM2_ESM.xlsx-E6b_Regulatory_unit_top_genes-Unnamed_576
Caption: to various clusters using well-established sets of marker genes (Fig. 3c and Supplementary Data **1**)  Supplementary Data 1

Genes (48): LILRB4, LIMS1, ACOT7, SLC3A2, DDIT3, NRBF2, RHOB, SLC8A1, RHEBL1, CCRL2, PLAUR, HMMR, RIPK2, ARID5A, CLEC12A, CTSL, GEM, PTGER4, SOCS3, GADD45B, JUN, TLE3, SESN2, CREB5, F8A1, P2RX7, ZNF74, POLR3F, IL4I1, ZNF267, CCDC175, SCML1, REV3L, PLSCR1, KLF10, MAVS, APOOL, SNAI1, P2RX4, ATF3, EMP3, KLF4, ARHGAP22, PLA2G7, PTGER2, RGS1, MAP1LC3B, HEXB
Column: 41392_2023_1511_MOESM2_ESM.xlsx-E6b_Regulatory_unit_top_genes-Unnamed_577
Caption: to various clusters using well-established sets of marker genes (Fig. 3c and Supplementary Data **1**)  Supplementary Data 1

Genes (39): PROC, PHLPP2, ITPKA, TRIM52, MRC1, HLA-C, TRPS1, SLC27A5, ROM1, RSF1, ITM2C, TNFRSF17, NEO1, DECR2, LEF1, PRDX4, RBM19, FOXRED2, HSH2D, B3GALNT1, BLOC1S3, PTP4A3, MTA1, TELO2, NEU4, ENTREP1, ERC1, EIF2AK4, SEC62, ST6GALNAC4, ACOT11, AMER1, SUSD4, DERL3, FBLN7, CADM4, KIAA1549, QPCT, WWOX
Column: 41392_2023_1511_MOESM2_ESM.xlsx-E6b_Regulatory_unit_top_genes-Unnamed_578
Caption: to various clusters using well-established sets of marker genes (Fig. 3c and Supplementary Data **1**)  Supplementary Data 1

Genes (37): SMYD4, GPR146, CDH3, TRNP1, SHC4, POFUT3, GNAS, ZNF592, KCNMB1, PPARGC1A, RASL10A, LIN7B, DFFA, ZNF133, NOP14, AK4, KIN, TRMT61A, ANKRD34A, SERINC5, ZNF583, USP49, RNF14, SLC10A2, SPRY2, NADK2, POLI, KIF13A, FBXO27, H2AC18, PKDCC, VIPAS39, HDAC11, PMEPA1, IPO11, SLC25A27, TCF7L1
Column: 41392_2023_1511_MOESM2_ESM.xlsx-E6b_Regulatory_unit_top_genes-Unnamed_579
Caption: to various clusters using well-established sets of marker genes (Fig. 3c and Supplementary Data **1**)  Supplementary Data 1

Genes (31): FCGBP, CORO2B, TEX46, BRSK1, CCDC8, PRUNE2, ENO2, INTS3, SPSB2, CNOT8, RSPH10B2, BBS10, CCDC102A, SPARC, TUB, SLC2A8, KLHL41, STARD9, MUC2, WIZ, SLC13A3, TDRP, FPGT-TNNI3K, ASTN2, DACT2, FBXW10, GRK2, WDR3, ARL14EP, PRUNE1, COL1A2
Column: 41392_2023_1511_MOESM2_ESM.xlsx-E6b_Regulatory_unit_top_genes-Unnamed_580
Caption: to various clusters using well-established sets of marker genes (Fig. 3c and Supplementary Data **1**)  Supplementary Data 1

Genes (33): TBX21, GP2, CCL16, C2CD4B, GEN1, CALCRL, RASGRP1, LEPR, HYKK, C7, SCML1, NAALAD2, POGLUT1, PABPC3, RNF214, LIPC, SPATC1L, SOX13, EPHA4, SAMD13, COXFA4L2, SLC14A2, ZNF525, MMAA, MMP3, CCDC110, MUC7, IL34, ARL15, SH2D3C, TLN2, MRM3, FRMPD3
Column: 41392_2023_1511_MOESM2_ESM.xlsx-E6b_Regulatory_unit_top_genes-Unnamed_581
Caption: to various clusters using well-established sets of marker genes (Fig. 3c and Supplementary Data **1**)  Supplementary Data 1

Genes (45): EPB41L2, CSF1R, TESK2, GSTA3, ATF7IP, PEA15, PPA1, TNFRSF9, DEPP1, AVPR2, AFAP1L1, VASH1, PLPP1, S100B, CCM2L, CD207, TMEM97, CXCL12, GPIHBP1, MGAT5B, P4HA3, SLC12A5, PRKCH, PKIB, AFAP1L2, TRMT10B, BTNL9, EDNRB, POGLUT1, CARD9, HLX, SH2D3C, SIGLEC10, TIFAB, NRGN, CD1D, CDH13, CAV1, SERPINB9, PTPRM, SERPINF2, GJA4, BMERB1, TM4SF1, CD1E
Column: 41392_2023_1511_MOESM2_ESM.xlsx-E6b_Regulatory_unit_top_genes-Unnamed_582
Caption: to various clusters using well-established sets of marker genes (Fig. 3c and Supplementary Data **1**)  Supplementary Data 1

Genes (40): DTNA, KRT2, FRK, FCHO2, MPP4, RAB38, HIVEP3, RTN1, SCARB1, ARL15, EGF, ZNG1F, ATM, GMNN, MAGI2, CDC42EP2, N4BP2L2, APC, BCL10, TMEM100, ZNF443, SLC16A14, GCNT3, PLPP6, ACSL5, SLC16A11, POLR3F, ZNF266, AMY2B, TUBGCP4, CLCA2, ZNF800, TMCO5A, RFTN1, USP25, FAM120AOS, TMEM267, TRIQK, ZSCAN22, TXNDC16
Column: 41392_2023_1511_MOESM2_ESM.xlsx-E6b_Regulatory_unit_top_genes-Unnamed_583
Caption: to various clusters using well-established sets of marker genes (Fig. 3c and Supplementary Data **1**)  Supplementary Data 1

Genes (37): CEP152, CCDC18, RIBC2, PRRT2, NUP85, FAM216A, CR1L, MFNG, ISYNA1, CCDC171, QTGAL, SYT5, NUDT6, COCH, RMI1, MED12, EOGT, MBD4, MCMDC2, SNAPC1, INCA1, CIBAR1, ZNF500, AKR7A2, MFAP2, GPR83, REC8, PRSS21, PPP1R2, ADORA3, DNAJC22, DTWD1, ANKS1B, NLRX1, KDM1A, PLPPR3, MUS81
Column: 41392_2023_1511_MOESM2_ESM.xlsx-E6b_Regulatory_unit_top_genes-Unnamed_584
Caption: to various clusters using well-established sets of marker genes (Fig. 3c and Supplementary Data **1**)  Supplementary Data 1

Genes (49): SLC3A2, OAS1, SEC61A2, HPGD, CACUL1, ZFAND6, TXNRD1, TMEM255A, GDF15, COL3A1, MCRIP1, PEPD, ACTN1, GPR132, PRDM1, MAP1LC3B2, CTSL, APOE, PPP1R15A, KRT81, HOPX, ZNF526, SH2D1B, PLAUR, ITGB8, PLSCR1, SMPDL3A, ERP44, PLAU, HEXB, HPSE, SOX4, PLIN3, LAP3, PROCR, TGIF1, M6PR, MX1, TICAM1, ZNF546, LENG1, AOAH, CLEC4E, MS4A4A, ZNF432, PMAIP1, MX2, PJVK, HSP90B1
Column: 41392_2023_1511_MOESM2_ESM.xlsx-E6b_Regulatory_unit_top_genes-Unnamed_585
Caption: to various clusters using well-established sets of marker genes (Fig. 3c and Supplementary Data **1**)  Supplementary Data 1

Genes (43): MTO1, DR1, SNX11, ENPP7, HMGCS1, LY6K, CARD9, PCDHGA10, PARP11, TRIM58, COPZ2, TMEM65, SRRM3, BAMBI, ALG12, KANSL2, NR6A1, PLEKHF1, H1-2, SPATA2L, POLRMT, BPGM, DAXX, GLS, PDK2, POLR3D, MEFV, RASAL1, TACR2, MB21D2, ZNF184, PLAA, CCDC51, PIMREG, SPIRE1, NATD1, ACTR5, NPW, KLRD1, TIGD6, GPN1, DBNDD2, LSS
Column: 41392_2023_1511_MOESM2_ESM.xlsx-E6b_Regulatory_unit_top_genes-Unnamed_586
Caption: to various clusters using well-established sets of marker genes (Fig. 3c and Supplementary Data **1**)  Supplementary Data 1

Genes (38): PADI1, PTPN14, URGCP, STK26, ELL, CHAF1A, MROH6, GPR75-ASB3, RNF182, SIMC1, TXN, LRRC1, CPSF4, RGS5, MFAP3, PGLYRP4, BTNL8, CAND2, KIF18A, FBH1, ZNF212, BPHL, NEU4, SLC10A5, UNKL, CSTF2, STING1, LIMD2, SIRAL1, STK31, PPCDC, BICDL1, PLOD2, ZNF605, ORC5, TIMP1, HS6ST2, TACSTD2
Column: 41392_2023_1511_MOESM2_ESM.xlsx-E6b_Regulatory_unit_top_genes-Unnamed_587
Caption: to various clusters using well-established sets of marker genes (Fig. 3c and Supplementary Data **1**)  Supplementary Data 1

Genes (48): PSD3, NR2F6, MUC4, KCNE3, ADIPOR1, HMGCS1, ZFHX3, RASSF7, MUC1, TMEM259, MESP1, CDC42EP5, MYPOP, SMIM14, CEACAM5, YPEL2, GALNT12, PRDM4, RAB37, LARP4B, STARD10, MAL2, NHERF2, KIAA1549, VGLL4, CXXC5, MDFIC, ATXN2L, S100P, NHSL3, CREB3L2, TBX1, LYPD2, ATG13, KIF1C, ULK3, BAD, PPM1K, DBNDD1, ABHD2, UBL3, GUK1, MUC5AC, TBL1X, SLC39A9, MLPH, MEF2D, MMP24OS
Column: 41392_2023_1511_MOESM2_ESM.xlsx-E6b_Regulatory_unit_top_genes-Unnamed_588
Caption: to various clusters using well-established sets of marker genes (Fig. 3c and Supplementary Data **1**)  Supplementary Data 1

Genes (43): LMO1, CREB5, CNR1, CDKN1A, RNASE3, XPC, EEF1A2, FFAR2, TADA2A, VRK2, SNAI1, RHCG, NRBF2, DYRK3, MARVELD1, SESN2, HSD3B7, RHOB, ATF3, DDIT3, NUAK1, C14orf93, SHROOM4, ACOT7, SLC3A2, JUN, KLF11, FBXO27, ARID5A, CCDC142, PLIN2, MT4, SERTAD1, TRIB3, ZNF573, SDCCAG8, PRDM16, KLF10, ZNF367, UPP1, WBP2NL, GJA4, ARMCX1
Column: 41392_2023_1511_MOESM2_ESM.xlsx-E6b_Regulatory_unit_top_genes-Unnamed_589
Caption: to various clusters using well-established sets of marker genes (Fig. 3c and Supplementary Data **1**)  Supplementary Data 1

Genes (44): ACOX1, TNF, IFIH1, PTPRJ, ZBP1, DAGLB, RUSC2, UBE2D4, CD274, TNIP3, FAM78A, GBP1, DCUN1D3, PRKRIP1, GBP5, ACVRL1, KCTD17, PSTPIP2, ACOD1, CASP5, CSF2RB, POU2F2, MED20, PIK3AP1, CLEC6A, CXCL10, SLFN12, IFIT3, TNFAIP6, SIGLEC9, HERC5, GNG10, RUMY1, METTL1, CSF1R, MOB3A, IFIT2, SOD2, APOL3, MIDEAS, PARP10, MICA, GPR84, AGRP
Column: 41392_2023_1511_MOESM2_ESM.xlsx-E6b_Regulatory_unit_top_genes-Unnamed_590
Caption: to various clusters using well-established sets of marker genes (Fig. 3c and Supplementary Data **1**)  Supplementary Data 1

Genes (44): S1PR4, SLC4A8, GPATCH3, ABHD3, EGLN1, ATG16L2, UBR2, MKNK1, ZMAT5, TRIM14, CBL, ARL11, CMPK2, MNDA, SPIDR, CALML5, CCDC9B, CORO2A, RIN1, LAMB1, EPSTI1, SGPP1, PNPLA6, STXBP2, UPK1A, TNNI1, BMAL1, SLC49A3, DDHD1, OAS2, ASB8, DECR2, BDKRB1, SERPINB4, MLST8, NKIRAS1, TMEM74B, LSAMP, MPND, TBC1D12, EML4, CAMP, POLR1A, PDGFC
Column: 41392_2023_1511_MOESM2_ESM.xlsx-E6b_Regulatory_unit_top_genes-Unnamed_591
Caption: to various clusters using well-established sets of marker genes (Fig. 3c and Supplementary Data **1**)  Supplementary Data 1

Genes (44): FOSL2, BCL3, ATP1B1, RAPH1, COX18, SDC4, ZMIZ2, SPIDR, DENND3, CTNNB1, DUSP1, DUSP8, PPARD, EPHA2, CEACAM5, PDGFC, SAT1, METRNL, ETS2, ASB7, AMOTL2, BTBD8, NR4A1, KLF3, LIPH, ITPKC, PARD6B, SIK1, SACM1L, DUOX2, F3, BCAT1, GRIK2, LYNX1, MAFF, DGKB, MIDN, GAN, LARGE1, GULP1, MXD1, GSE1, BMP3, CSRNP1
Column: 41392_2023_1511_MOESM2_ESM.xlsx-E6b_Regulatory_unit_top_genes-Unnamed_592
Caption: to various clusters using well-established sets of marker genes (Fig. 3c and Supplementary Data **1**)  Supplementary Data 1

Genes (49): IKZF2, ABHD2, PHF10, NR2F2, UBE2H, TRAK1, TP53INP1, TMC4, GOLPH3, KIF21A, NUP50, LRRC8B, CLIC6, CDC50B, CNOT11, PFN2, ZKSCAN1, MUC16, GTF2I, ENAH, MSI2, CDH1, F11R, SLC2A10, GOLM1, MTA1, PTPRF, ALDH1A1, GGA3, SLC25A36, SIPA1L3, FAM193B, KIAA1671, YAP1, DUOX1, GRHL2, ATP9A, DDR1, IGF1R, NDFIP2, CLSTN1, PLEKHG7, TBC1D13, CYB561, ZNF664, IQANK1, SSBP3, CTNNA1, FOXA1
Column: 41392_2023_1511_MOESM2_ESM.xlsx-E6b_Regulatory_unit_top_genes-Unnamed_593
Caption: to various clusters using well-established sets of marker genes (Fig. 3c and Supplementary Data **1**)  Supplementary Data 1

Genes (50): CSGALNACT1, NUAK1, ARL4A, RFTN2, EBF1, ZNF385D, CAVIN1, CCM2L, FER, GIMAP6, RAMP2, TSPAN7, CD93, VWF, SELP, EGFL7, COL15A1, FJX1, ECSCR, JAM2, IGFBP4, COL27A1, PRCP, C7, SYT15, SPARCL1, BNC2, CCL14, RAB3C, C20orf204, GIMAP1, EHD2, LDB2, HSPG2, MYRIP, GIMAP7, THSD7A, NPDC1, MAP3K3, SNCG, ACKR1, RSPO3, RHOJ, ZNF521, ADGRL4, TFPI, CPNE8, RAMP3, AQP1, LIFR
Column: 41392_2023_1511_MOESM2_ESM.xlsx-E6b_Regulatory_unit_top_genes-Unnamed_594
Caption: to various clusters using well-established sets of marker genes (Fig. 3c and Supplementary Data **1**)  Supplementary Data 1

Genes (39): NYNRIN, FRMD6, AQP6, PTK6, ZNF433, KIFC2, VEZT, FAXC, ATP5MGL, S100A2, DSG2, S100A14, KDM5B, CRAT, GABARAP, ATPSCKMT, GPX2, GJB4, BCAT1, SYNE4, SIRT1, S100A3, FRS3, RAPGEF6, SH3RF2, KHDC1, PPP1R3F, TSC22D2, ZNF155, SHOX, PLA2G4E, URB1, CHORDC1, RCOR1, RGS14, GLS, CMYA5, NIPAL4, GRHL3
Column: 41392_2023_1511_MOESM2_ESM.xlsx-E6b_Regulatory_unit_top_genes-Unnamed_595
Caption: to various clusters using well-established sets of marker genes (Fig. 3c and Supplementary Data **1**)  Supplementary Data 1

Genes (30): MYO10, MAPK7, CYP4Z1, IBA57, RPUSD3, TMEM263, CBR3, TNNT2, CCNE2, KANK3, ZNF583, TULP3, SEC14L2, CAND2, LIPE, TRPV6, NUDT12, LPAR5, TADA2A, CCNB2, ABCA2, C19orf12, C3orf80, ARHGEF26, RHBDF2, HAUS6, RBAK-RBAKDN, ZNF335, CHAF1A, ZNF519
Column: 41392_2023_1511_MOESM2_ESM.xlsx-E6b_Regulatory_unit_top_genes-Unnamed_596
Caption: to various clusters using well-established sets of marker genes (Fig. 3c and Supplementary Data **1**)  Supplementary Data 1

Genes (44): CAT, SCD, JAML, MNDA, NUPR1, ALDH2, LRP1, C1QA, CLEC4D, ADGRE3, PLBD1, SVIL, SLC11A1, CTSD, UBB, SERPINB6, HEXA, HSDL2, GGA2, FABP4, VSIG4, CLEC4E, SAMHD1, GRN, HADHB, ALDH1A2, SLC27A3, APEX2, P4HA1, BLOC1S3, HLA-DRB1, CES1, IGF1, SCPEP1, CCDC22, GSTA2, CYP4B1, AOC3, LILRA2, PNPLA6, LGALS3BP, TKT, ATP6AP2, APMAP
Column: 41392_2023_1511_MOESM2_ESM.xlsx-E6b_Regulatory_unit_top_genes-Unnamed_597
Caption: to various clusters using well-established sets of marker genes (Fig. 3c and Supplementary Data **1**)  Supplementary Data 1

Genes (33): POLRMT, SPRY2, ROM1, PRR22, ZNF32, SMAD9, ZNF346, PPP1R14D, MTAP, PHYHD1, PRR3, RAB3IL1, CRTC2, EXTL3, SEC22C, SLC26A7, TCF3, HNF1B, MINDY1, ZNF212, ZBTB14, VEGFC, HEY2, CXorf38, HSPBAP1, SLX1A, KICS2, RAC3, VTA1, BEND6, HMCN1, PGAM2, AP3B2
Column: 41392_2023_1511_MOESM2_ESM.xlsx-E6b_Regulatory_unit_top_genes-Unnamed_598
Caption: to various clusters using well-established sets of marker genes (Fig. 3c and Supplementary Data **1**)  Supplementary Data 1

Genes (36): PLA2G15, CCDC15, KLHDC1, HCST, CAMK1, OPRL1, ASB14, SLC25A43, COQ10A, SHANK2, RP2, BLTP3B, PTH2R, GSDMD, AKAP6, PCED1B, SLC46A1, GIN1, PGGT1B, PINLYP, C22orf23, CORT, SLC12A6, NQO1, ITGAX, ZBTB41, FCHO1, MVD, TREM2, C2orf92, TSPAN32, BRSK1, ENO2, ZNF157, TGM3, MYO1G
Column: 41392_2023_1511_MOESM2_ESM.xlsx-E6b_Regulatory_unit_top_genes-Unnamed_599
Caption: to various clusters using well-established sets of marker genes (Fig. 3c and Supplementary Data **1**)  Supplementary Data 1

Genes (46): DNASE1L3, TSPAN5, SLC9B2, AMACR, TFPI, AGAP2, PPP1R12B, BSND, SLC40A1, WNT4, DMRT2, NCALD, HEATR1, KANK3, DGKI, TNNT1, LAMA4, CAVIN2, SCUBE2, STAP1, MOB3C, CD84, GFI1, FES, C18orf54, ITIH5, CCR5, LTB, SHISAL2A, CBR1, PIM1, STAC2, MMRN1, RHOF, MAF, RASGRP1, NCAPD3, ATP6V1A, FAM131C, ELOVL6, NAIP, KLRB1, PTGER4, CD40LG, FAHD2A, CD70
Column: 41392_2023_1511_MOESM2_ESM.xlsx-E6b_Regulatory_unit_top_genes-Unnamed_600
Caption: to various clusters using well-established sets of marker genes (Fig. 3c and Supplementary Data **1**)  Supplementary Data 1

Genes (40): VGF, BATF3, ZDBF2, PREX2, UMODL1, SGK3, SDHAF2, HS3ST2, MAPKAPK3, CEBPG, SLC1A4, PLEKHO1, KAT6A, BEND3, PLBD2, POLR2D, CEBPE, QTRT2, VLDLR, LILRA3, P2RX4, KIFC2, TEDC2, TTC21B, SMIM13, FAM177B, QTGAL, TPRA1, TRIB3, CLCN7, TFF1, CRYM, SLC67A2, ANGPT2, DPF1, PAQR3, PSAT1, KCTD7, SUPV3L1, PAPLN
Column: 41392_2023_1511_MOESM2_ESM.xlsx-E6b_Regulatory_unit_top_genes-Unnamed_601
Caption: to various clusters using well-established sets of marker genes (Fig. 3c and Supplementary Data **1**)  Supplementary Data 1

Genes (40): ADGRG1, ADCY5, SUN2, EFS, AQP3, SEMA6A, AP3B2, TNFRSF18, PYGO2, FGFR3, CPT1A, CHDH, RFESD, SDC1, FAAP24, DEF6, PCDH9, SIX5, OSGIN1, ARIH1, AACS, CLMB, FADS2, EDN2, HOMER3, SREBF1, ATP1A1, DEPDC5, HK1, PIKFYVE, ATP1B3, TNS4, FLYWCH1, PDP1, FAM120C, ACCS, AQP6, PLCD1, S100A3, FAT2
Column: 41392_2023_1511_MOESM2_ESM.xlsx-E6b_Regulatory_unit_top_genes-Unnamed_602
Caption: to various clusters using well-established sets of marker genes (Fig. 3c and Supplementary Data **1**)  Supplementary Data 1

Genes (38): RAB3B, PLK2, DGAT2, COPZ2, PIGG, CHAC2, NUDT18, TNS1, TMEM237, TCEANC, ATP6V1G3, MIGA2, GEM, SESN3, TRAPPC11, PGAP2, VEPH1, RGL1, TMEM220, CXorf58, PMM1, ZBED8L, SCFD2, TEPSIN, ZNF740, INPP5B, MED23, PIGQ, METTL18, ETFBKMT, TMEM92, CYP2A13, HSD17B1, ANAPC10, CNTN5, CRX, HENMT1, C2orf92
Column: 41392_2023_1511_MOESM2_ESM.xlsx-E6b_Regulatory_unit_top_genes-Unnamed_603
Caption: to various clusters using well-established sets of marker genes (Fig. 3c and Supplementary Data **1**)  Supplementary Data 1

Genes (46): ATL3, DNASE2B, ZEB2, HERC5, DAB2, CXCL5, SKIL, ZNF18, LIMK1, PIM1, BHLHE41, ALG9, ISG15, GCC1, PAG1, OPN3, CXCL10, TNNI1, TDRD9, EGR2, CKM, CDKN1A, IFNAR1, GLT1D1, NRIP1, ATP10A, GTF2H2C, DDIAS, NAMPT, ZNF347, CD44, MTMR6, TMEM169, PIK3CD, JAKMIP2, SGTB, RNFT1, DRAM1, TRPM7, RALB, SVIL, TAGLN, OSGIN2, WASHC4, BACH1, CEP170
Column: 41392_2023_1511_MOESM2_ESM.xlsx-E6b_Regulatory_unit_top_genes-Unnamed_604
Caption: to various clusters using well-established sets of marker genes (Fig. 3c and Supplementary Data **1**)  Supplementary Data 1

Genes (33): ZNF347, QSOX2, ROBO1, ROPN1B, PHLDB3, PRR5, SLC7A1, EXOSC10, HSPA5, ITGB3BP, TRIM31, KIF16B, CCNB2, TPCN2, GJB4, ITGA2, TUBB4A, MET, RAD18, ASB6, ZDHHC1, METTL2B, PPID, B3GNT7, MTA2, HYPK, POP1, STK40, R3HDM1, OLFML2B, ZNF165, RIOX2, TTC7B
Column: 41392_2023_1511_MOESM2_ESM.xlsx-E6b_Regulatory_unit_top_genes-Unnamed_605
Caption: to various clusters using well-established sets of marker genes (Fig. 3c and Supplementary Data **1**)  Supplementary Data 1

Genes (35): CAPSL, CSMD1, GSTA3, EFNB3, NBAS, WRAP53, RSPH1, H1-2, TTC9B, CHKB, CNNM2, L3HYPDH, S100PBP, PLEKHB1, ADAMTS14, PAGE5, MRNIP, CATIP, LDHC, TMEM270, ATP5IF1, DTX3, DYDC1, IFT74, ESPN, TBC1D19, TENM4, PRDM16, SPATA4, RIIAD1, PRRT1, CHST11, C11orf52, GJB7, DPF1
Column: 41392_2023_1511_MOESM2_ESM.xlsx-E6b_Regulatory_unit_top_genes-Unnamed_606
Caption: to various clusters using well-established sets of marker genes (Fig. 3c and Supplementary Data **1**)  Supplementary Data 1

Genes (45): MAL, UBE2G1, CBFA2T3, ADM, HLCS, MOB4, GPRC5A, CHMP1B, PRPF3, HSPB8, CSF3, CTNS, SNX9, CLDN23, ZNF655, FAM25A, CAMK2N1, POLB, NATD1, MYEOV, DUSP14, TIMM50, BLTP1, FGD6, RNASE7, CYP3A5, TIPARP, AVPI1, SPRR3, CDKN2B, ABL2, SRD5A3, TMPRSS2, PMAIP1, DUSP4, PLCXD1, ANXA4, ICOSLG, STRN, SPNS3, UBE2V1, PAX9, RDH13, ARK2N, GADD45A
Column: 41392_2023_1511_MOESM2_ESM.xlsx-E6b_Regulatory_unit_top_genes-Unnamed_607
Caption: to various clusters using well-established sets of marker genes (Fig. 3c and Supplementary Data **1**)  Supplementary Data 1

Genes (51): PFN1, SH3BGRL3, UNC13D, IFNG, CD52, MYO1G, RHOG, ATP6V1F, PTPN22, STX11, MAP1LC3B2, ACTB, FABP4, APBB1IP, CD53, GLIPR1, FYB1, IKZF1, MYO1F, OLR1, CFL1, CKLF, S100A10, SPN, C8A, SNX10, TMEM38B, TMSB4X, IFI6, ACO1, LPXN, ARL6IP5, PTPRC, GPSM3, SRGN, ID2, PPP1R18, MCUB, SKAP2, MME, WIPF1, SDCBP, M6PR, ACTR3, ANXA5, SMCO4, CYTIP, HCST, SLC68A1, CELF2, ZDHHC20
Column: 41392_2023_1511_MOESM2_ESM.xlsx-E6b_Regulatory_unit_top_genes-Unnamed_608
Caption: to various clusters using well-established sets of marker genes (Fig. 3c and Supplementary Data **1**)  Supplementary Data 1

Genes (38): UPK1B, CASP6, CDKN1B, MAB21L4, CHAD, PMM2, ZNF404, TMPRSS11B, GALM, APEX2, LHFPL7, RNASE4, PDLIM4, ADAMTSL3, SIX5, CCHCR1, PLAC8L1, PTOV1, PF4V1, STAMBPL1, C1QTNF3, RBM42, COMP, CHKB, POU5F2, TYW2, TFF1, C16orf89, FAM3C, PRDM11, LRFN3, BEND2, OXGR1, TEFM, KLHL13, GSN, ZNF432, ZNF568
Column: 41392_2023_1511_MOESM2_ESM.xlsx-E6b_Regulatory_unit_top_genes-Unnamed_609
Caption: to various clusters using well-established sets of marker genes (Fig. 3c and Supplementary Data **1**)  Supplementary Data 1

Genes (39): HECTD3, DPM1, TERF1, ALDH1B1, PRDM10, MROH7, CEP89, MEAK7, ANTXR2, AQP7, GP9, ARG2, COA7, TMPRSS3, SAAL1, WDR91, RBM11, ZBED6, FANCM, APOBEC3F, FOXO1, ZDHHC14, MROH9, ELMOD2, FBXO16, RBM28, TPSD1, PRDM8, PTGER2, ZNF714, RNF20, WNT5B, ZBTB11, OBI1, CATSPERE, GCAT, USP40, NPPC, GRIK2
Column: 41392_2023_1511_MOESM2_ESM.xlsx-E6b_Regulatory_unit_top_genes-Unnamed_610
Caption: to various clusters using well-established sets of marker genes (Fig. 3c and Supplementary Data **1**)  Supplementary Data 1

Genes (49): SLC11A1, ACP5, MYO7B, MARCO, PNPLA6, FCGR3A, NUPR1, FRMD4A, PSAP, CES1, THEMIS2, NLRC4, LPL, CFD, CTSD, PTPRO, JAML, LST1, AIF1, LCP1, TCIRG1, GSTO1, HK3, EMILIN2, MME, SPI1, GPRIN3, DOK3, PLD3, TRPV2, LAPTM5, FLNA, HEXA, ADCY7, ITGB2, PLXDC2, OSCAR, KMO, GRN, CD101, FBP1, FPR2, LY86, TIMP2, C1QA, ZNF365, ALOX5, CYP27A1, S1PR4
Column: 41392_2023_1511_MOESM2_ESM.xlsx-E6b_Regulatory_unit_top_genes-Unnamed_611
Caption: to various clusters using well-established sets of marker genes (Fig. 3c and Supplementary Data **1**)  Supplementary Data 1

Paper: PMC10256976 (part 12 of 42)
